Gene lists read by software from the paper's tables and supplementary files (Rummagene). Names were converted to human gene symbols, whatever the organism studied; row order is not kept.

Genes (5): BTBD9, MEIS1, TOX3, PTPRD, MAP2K5
Column: v1.xml-Table_2-RLS_genetic_risk_factors

Paper: PMC6592618
